Paper: PMC4278454
Source: Rummagene, which extracts columns of genes from supplementary tables. Genes are given as human symbols even where the study used another organism, and not in the table's order.

Column: evo0068-3281-SD4.pdf-3-Unnamed_0; evo0068-3281-SD4.pdf-4-Unnamed_0
Caption: Sequence divergence between G. gallus gametologs.Table S2. Sequence divergence between M. gallopavo gametologs.Table S3. Sequence divergence between A. platyrhynchos gametologs.Table S4. Branch models and branch-site test across W-linked branches.Table S5. Branch models and branch-site test across Z-linked branches
Genes (14): ATP5F1A, CHD1, HINT1, HNRNPK, KCMF1, MIER3, NIPBL, RASA1, SMAD2, UBAP2, UBE2R2, VCP, ZFR, ZSWIM6
